Paper: PMC6073911
Gene lists read by software from the paper's tables and supplementary files (Rummagene). Names were converted to human gene symbols, whatever the organism studied; row order is not kept.

Column: jmedgenet-2018-105313supp001.docx-0-Closest_Gene
Genes (12): ABO, BABAM1, BNC2, CHMP4C, HNF1B, HOXD3, MLLT10, PLEKHM1, RSPO1, SKAP1, TERT, TIPARP
